Paper: PMC10274859 (part 2 of 2)
Source: Rummagene, which extracts columns of genes from supplementary tables. Genes are given as human symbols even where the study used another organism, and not in the table's order.

Column: media-8.csv--SEC_gene_B
Caption: RBP PPI network contains 1125 distinct proteins (nodes) with 4351 interactions (edges) (Figure 1D, **Supplemental Table 2**)
Genes (482): AIMP2 ALDH18A1 ANAPC16 ANAPC5 ANAPC7 ARHGAP19 ARHGEF2 ATAD3B ATXN2L BANF1 BCAS2 BOP1 BRIX1 BUD31 BYSL C1D C8orf33 CALM1 CAPRIN1 CCDC137 CD2BP2 CD59 CDC16 CDC23 CDC5L CEP170 CEP44 CHERP CHTOP CLINT1 CLTA CLTB CLTC CNOT1 CNOT2 CNOT9 CPSF1 CPSF2 CPSF3 CPSF4 CPSF6 CRNKL1 CSTF1 CSTF2 CSTF3 CTTN DARS1 DBN1 DDX1 DDX17 DDX21 DDX24 DDX27 DDX28 DDX39B DDX5 DDX50 DDX54 DDX56 DEK DGCR8 DHX15 DHX16 DHX30 DHX9 DKC1 DLAT DLD DLST DPY30 DR1 DSG2 DSP DYNLL2 EBNA1BP2 EEF1E1 EFTUD2 EIF2S1 EIF2S2 EIF2S3 EIF4A3 EIF6 ELAVL1 EMD ENY2 EPRS1 ERLIN2 EXOC4 EXOSC10 EXOSC3 EXOSC4 EXOSC5 EXOSC6 EXOSC7 EXOSC9 FBL FIP1L1 FLOT1 FLOT2 FTSJ3 FXR2 G3BP1 GAR1 GEMIN4 GEMIN8 GNAI1 GNAI3 GNAS GNB1 GNB2 GNG12 GNL2 GNL3 GPATCH4 GPN3 GSE1 GTF2I GTPBP4 H1-10 H1-2 H1-4 H2AC21 H2AZ1 H2BC11 H2BC12 H4C1 HNRNPA0 HNRNPA1 HNRNPA2B1 HNRNPA3 HNRNPD HNRNPH1 HNRNPH2 HNRNPK HNRNPL HNRNPR HNRNPU HNRNPUL1 HP1BP3 HSP90AA1 HSP90AB1 IARS1 IGF2BP1 IGF2BP2 IGF2BP3 ILF2 ILF3 IMP3 INO80 INTS13 IRS4 KARS1 KGD4 KHSRP KIF11 KIF2C KMT2D KNSTRN KRI1 KRR1 LARP1 LARS1 LAS1L LBR LDHA LEMD2 LIN28B LLPH LMNA LMNB1 LMNB2 LRCH3 LSM12 LSM3 LSM5 LTV1 LYAR MAGOHB MAP1B MATR3 MCCC2 MCM3 MCM4 MCM5 MCM6 MCM7 MFAP1 MICU1 MID1IP1 MOV10 MPHOSPH10 MPRIP MRPL24 MRPL3 MRPL33 MRPL41 MRPL47 MRPL49 MRPS14 MRPS16 MRPS18B MRPS2 MRPS21 MRPS22 MRPS23 MRPS26 MRPS27 MRPS31 MRPS34 MRPS5 MRPS6 MRPS7 MYCBP2 MYH14 MYL12B MYL6 NAP1L1 NCBP1 NCBP2 NHP2 NKRF NOC3L NOL6 NOL9 NOLC1 NOM1 NOP10 NOP2 NOP58 NPAT NPM1 NSUN2 NUCLEOLIN NUDT21 NUFIP2 NUP133 NUP153 NUP42 NVL OBI1 OGA OGDH P3H1 PABPC1 PABPC4 PABPN1 PARP1 PAXBP1 PCNT PDCD11 PDHA1 PDHB PDHX PELP1 PGK1 PHB1 PHB2 PHF5A POLDIP3 POLR1C POLR2E POLR2L POM121C POP1 PPAN-P2RY11 PPP1CA PPP1CC PPP1R12A PRKAR1A PRKAR2A PRMT5 PRPF19 PRPF40A PRPF6 PRPF8 PRRC2A PSPC1 PTBP1 PWP1 PYCR1 RAD51 RAE1 RALA RALY RANGAP1 RARS1 RBBP5 RBBP6 RBM14 RBM15 RBM25 RBM28 RBM34 RBM39 RBM42 RBM8A RBMX RCL1 RCOR1 RECQL5 RIOX2 RNF220 RNPS1 RP2 RPL10 RPL10A RPL11 RPL12 RPL13 RPL13A RPL14 RPL15 RPL17-C18orf32 RPL18 RPL18A RPL19 RPL21 RPL22 RPL23 RPL23A RPL24 RPL26 RPL27 RPL27A RPL28 RPL29 RPL3 RPL30 RPL31 RPL32 RPL34 RPL35 RPL35A RPL36 RPL36A RPL37A RPL4 RPL5 RPL6 RPL7 RPL7A RPL7L1 RPL8 RPL9 RPLP0 RPLP1 RPLP2 RPS11 RPS12 RPS13 RPS14 RPS15 RPS15A RPS16 RPS17 RPS18 RPS19 RPS2 RPS20 RPS21 RPS23 RPS24 RPS25 RPS26 RPS27 RPS27L RPS28 RPS29 RPS3 RPS3A RPS4X RPS5 RPS6 RPS7 RPS8 RPS9 RRBP1 RRP1 RRP12 RRP15 RRP1B RRS1 RSL1D1 RTCB RTRAF RUVBL1 RUVBL2 SAFB2 SAP30BP SARM1 SART1 SEC23IP SENP3 SERBP1 SF3A1 SF3A2 SF3A3 SF3B1 SF3B2 SF3B3 SF3B4 SF3B5 SF3B6 SFSWAP SGTA SMU1 SNAP23 SNRNP200 SNRNP70 SNRPA SNRPA1 SNRPB SNRPD1 SNRPD2 SNRPD3 SNRPE SNRPF SNRPG SNW1 SON SPTBN1 SRP19 SRP68 SRP72 SRPK2 SRRM2 SRRT SRSF1 SRSF2 SRSF3 SRSF4 STOML2 SYMPK SYNCRIP TAF15 THOC2 THOC3 THOC5 THOC7 TIMM10 TIMM9 TMEM109 TMEM192 TMPO TP53 TP53BP1 TPM3 TRA2A TRIM27 U2SURP UACA UBAP2L UBE2I UCKL1 UPF1 USP10 UTP14A VCP WDR12 WDR18 WDR33 WDR43 WDR77 XAB2 XPO5 XRCC5 XRCC6 YBX1 YTHDF1 YTHDF2 ZBTB11 ZC3H11A ZC3HAV1 ZCCHC3 ZCCHC8 ZFR ZMYND8 ZNF24 ZNF281 ZNF318 ZNF768 ZRANB2

Column: media-12.csv--Unnamed_0
Caption: -shielded, and undetermined interactions between each bait and prey using the Pearson correlation coefficient (**Supplemental Table 6**)
Genes (1082): AAR2 AASS ABI2 ABRAXAS2 ACIN1 ACOT9 ACTC1 ACTL6A ADAR ADD1 ADD2 ADD3 AFDN AFF4 AFG3L2 AGAP3 AGK AHNAK AIMP1 AIMP2 AKAP17A AKAP8 ALB ALDH18A1 ALYREF AMOT AMPD2 ANAPC1 ANAPC10 ANAPC13 ANAPC16 ANAPC4 ANAPC5 ANAPC7 ANXA6 AQR ARGLU1 ARHGAP19 ARHGEF2 ARID3A ASH2L ATAD3A ATAD3B ATP6V0A1 ATP6V0D1 ATP6V1A ATP6V1B2 ATP6V1C1 ATP6V1D ATP6V1E1 ATP6V1F ATP6V1G1 ATXN2 ATXN2L AURKAIP1 BABAM1 BAG2 BAIAP2 BANF1 BCAS2 BCKDHA BCKDHB BCKDK BCLAF1 BLM BOP1 BRD4 BRIX1 BRK1 BSG BUB3 BUD13 BUD31 BYSL C11orf98 C12orf43 C18orf21 C1D C1QBP C1orf35 C3 C8orf33 CAAP1 CALU CAP1 CAPRIN1 CAPZB CARNMT1 CARS2 CASC3 CBX3 CCAR1 CCAR2 CCDC12 CCDC137 CCDC47 CCDC59 CCDC9 CCNYL1 CCT5 CD2BP2 CD59 CDC16 CDC23 CDC26 CDC27 CDC40 CDC42BPA CDC5L CDC73 CDK2AP1 CDKAL1 CEBPZ CENPV CEP170 CEP170B CEP44 CFAP20 CGGBP1 CGN CHCHD3 CHD4 CHD8 CHERP CHMP2B CHMP5 CHTOP CLASRP CLINT1 CLP1 CLTA CLTB CLTC CNOT1 CNOT9 COIL CORO1C CORO7-PAM16 CPNE3 CPSF1 CPSF2 CPSF3 CPSF4 CPSF6 CPSF7 CRNKL1 CRTC2 CSTF1 CSTF2 CSTF2T CSTF3 CTNNBL1 CTR9 CTSA CTTN CUX1 CWC15 CWC22 CWC27 CYFIP1 DARS1 DBN1 DBT DCAF7 DCD DCXR DDX1 DDX10 DDX17 DDX20 DDX21 DDX23 DDX24 DDX27 DDX28 DDX31 DDX39B DDX3X DDX41 DDX42 DDX5 DDX50 DDX54 DDX56 DDX6 DEK DGCR8 DHX15 DHX16 DHX30 DHX38 DHX9 DIAPH3 DKC1 DLAT DLD DLST DNAAF10 DNAJB1 DNAJC13 DNAJC9 DNM1 DOCK7 DPCD DPY30 DPYSL2 DPYSL4 DPYSL5 DR1 DROSHA DSG2 DSP DYNLL2 EBNA1BP2 EDC3 EDC4 EEF1A1 EEF1A2 EEF1B2 EEF1D EEF1E1 EEF1G EFTUD2 EIF2S1 EIF2S2 EIF2S3 EIF3A EIF3B EIF3C EIF3D EIF3E EIF3F EIF3G EIF3I EIF3J EIF3K EIF3L EIF3M EIF4A1 EIF4A3 EIF4E EIF4G1 EIF6 ELAVL1 EMD EML4 ENAH ENO1 ENY2 EPRS1 ERH ERLIN2 ESF1 EWSR1 EXOC4 EXOSC1 EXOSC10 EXOSC2 EXOSC3 EXOSC4 EXOSC5 EXOSC6 EXOSC7 EXOSC8 EXOSC9 FAM120A FAM168A FARSA FARSB FAU FBL FBXO45 FCF1 FDPS FGF7 FIP1L1 FLNB FLOT1 FLOT2 FMR1 FNBP4 FTSJ3 FUNDC2 FUS FXR1 FXR2 FYTTD1 G3BP1 G3BP2 G6PD GAPVD1 GAR1 GART GEMIN4 GEMIN5 GEMIN8 GIT1 GLRX3 GNAI1 GNAI3 GNAS GNB1 GNB2 GNG12 GNL2 GNL3 GORAB GPATCH11 GPATCH4 GPATCH8 GPC4 GPHN GPN1 GPN3 GSE1 GSN GTF2I GTPBP4 GZF1 H1-0 H1-10 H1-2 H1-4 H2AC21 H2AX H3C15 H4C1 HACL1 HDAC2 HECTD4 HELZ HEXIM1 HIC2 HNRNPA0 HNRNPA1 HNRNPA2B1 HNRNPA3 HNRNPAB HNRNPC HNRNPD HNRNPH1 HNRNPH2 HNRNPH3 HNRNPK HNRNPL HNRNPM HNRNPR HNRNPU HNRNPUL1 HP1BP3 HPRT1 HSP90AA1 HSP90AB1 IARS1 ICAM5 IGF2BP1 IGF2BP2 IGF2BP3 IK ILF2 ILF3 IMMT IMP3 IMP4 INO80 INTS13 IRF2BP1 IRS4 ISYNA1 IVNS1ABP KARS1 KCTD10 KCTD3 KDM1A KGD4 KHDRBS1 KHDRBS3 KHSRP KIF11 KIF21A KIF23 KIF2A KIF2C KIF7 KIFC1 KLHL12 KMT2D KNSTRN KPNA3 KRI1 KRR1 KRT13 KRT18 LAMTOR1 LARP1 LARP4 LARP4B LARS1 LAS1L LBR LDB1 LDHA LEMD2 LENG8 LEO1 LIG3 LIMA1 LLPH LMNA LMNB1 LMNB2 LMO4 LONP1 LRCH2 LRCH3 LSM1 LSM12 LSM2 LSM3 LSM4 LSM5 LSM6 LSM7 LSR LTV1 LUC7L LUC7L2 LUC7L3 LUZP1 LYAR LZTS2 MAD1L1 MAD2L1 MAP1B MAP2K2 MAP7 MARCKSL1 MATR3 MCCC1 MCCC2 MCM3 MCM4 MCM5 MCM6 MCM7 MCRIP1 MDC1 MEPCE MFAP1 MIB1 MICU1 MID1IP1 MIOS MITD1 MKI67 MMP16 MORC3 MOV10 MPHOSPH10 MPHOSPH6 MPRIP MRPL12 MRPL17 MRPL19 MRPL2 MRPL24 MRPL28 MRPL3 MRPL33 MRPL35 MRPL41 MRPL44 MRPL45 MRPL47 MRPL49 MRPL57 MRPS10 MRPS14 MRPS15 MRPS16 MRPS18A MRPS18B MRPS2 MRPS21 MRPS22 MRPS23 MRPS25 MRPS26 MRPS27 MRPS28 MRPS31 MRPS33 MRPS34 MRPS35 MRPS5 MRPS6 MRPS7 MRPS9 MTA1 MTA2 MTREX MYCBP MYCBP2 MYH10 MYH14 MYH9 MYL12B MYL6 MYO1B MYO1C MYO1D MYO6 NACC1 NAP1L1 NAT10 NCBP1 NCBP2 NCBP3 NCKAP1 NCOA5 NDUFB10 NDUFB5 NDUFS5 NEFL NEFM NEK10 NEURL4 NFYC NGDN NHP2 NKAP NKRF NME1-NME2 NMNAT1 NOC3L NOL10 NOL12 NOL6 NOL9 NOLC1 NOM1 NONO NOP10 NOP16 NOP2 NOP53 NOP56 NOP58 NPAT NPM1 NSA2 NSUN2 NT5DC1 NUBPL NUCLEOLIN NUDCD3 NUDT21 NUFIP2 NUMB NUP107 NUP133 NUP153 NUP42 NUP50 NUP98 NVL OAT OBI1 OGA OGDH OGDHL OGFR OTUD4 P3H1 P4HA1 PABPC1 PABPC4 PABPN1 PAF1 PAIP2 PAK1IP1 PAK2 PARD3 PARP1 PAWR PAXBP1 PCBP2 PCCA PCCB PCM1 PCNT PDCD11 PDE4C PDHA1 PDHB PDHX PDK3 PDLIM3 PELP1 PES1 PFDN6 PGAM5 PGK1 PHB1 PHB2 PHF5A PHF6 PHRF1 PIH1D1 PIK3C2A PLEC PLRG1 PNMA2 PNN POLDIP3 POLR1C POLR1D POLR2A POLR2B POLR2C POLR2D POLR2E POLR2F POLR2G POLR2H POLR2I POLR2J POLR2K POLR2L POLR2M POLR3A POLR3B POLR3C POLR3E POLR3F POM121C POP1 PPARD PPAT PPFIA1 PPHLN1 PPIE PPIG PPIH PPIL1 PPM1G PPP1CA PPP1CB PPP1CC PPP1R12A PQBP1 PRC1 PRDX4 PRKACA PRKAR1A PRKAR2A PRMT1 PRMT5 PRP4K PRPF19 PRPF3 PRPF31 PRPF38A PRPF38B PRPF4 PRPF40A PRPF6 PRPF8 PRPS1 PRPSAP2 PRRC2A PRRC2B PRRC2C PRSS1 PSMA7 PSMC3 PSMD2 PSMD4 PSME3 PSMF1 PSPC1 PTBP1 PTCD3 PTMS PUM1 PWP1 PYCR1 PYCR2 QKI RABL6 RACGAP1 RAD51 RAE1 RAI14 RALA RALY RANBP2 RANGAP1 RARS1 RAVER1 RBBP4 RBBP5 RBBP6 RBBP7 RBFOX2 RBM10 RBM12B RBM14 RBM15 RBM15B RBM17 RBM22 RBM25 RBM28 RBM34 RBM39 RBM42 RBM6 RBM7 RBM8A RBMX RBMX2 RBMXL1 RCL1 RCOR1 RECQL RECQL5 REXO4 RIF1 RIOK2 RIOX2 RNF220 RNPC3 RNPS1 RP2 RPA1 RPAP2 RPAP3 RPF2 RPL10 RPL10A RPL11 RPL12 RPL13 RPL13A RPL14 RPL15 RPL18 RPL18A RPL19 RPL21 RPL22 RPL23 RPL23A RPL24 RPL26 RPL26L1 RPL27 RPL27A RPL28 RPL29 RPL3 RPL30 RPL31 RPL32 RPL34 RPL35 RPL35A RPL36 RPL36AL RPL37 RPL37A RPL4 RPL5 RPL6 RPL7 RPL7A RPL7L1 RPL8 RPL9 RPLP0 RPLP1 RPLP2 RPRD1A RPRD1B RPRD2 RPS10 RPS11 RPS12 RPS13 RPS14 RPS15 RPS15A RPS16 RPS17 RPS18 RPS19 RPS2 RPS20 RPS21 RPS23 RPS24 RPS25 RPS26 RPS27 RPS27A RPS27L RPS28 RPS29 RPS3 RPS3A RPS4X RPS5 RPS6 RPS7 RPS8 RPS9 RRBP1 RRP1 RRP12 RRP15 RRP1B RRP7A RRP8 RRP9 RRS1 RSL1D1 RSRC1 RTCB RTRAF RUVBL1 RUVBL2 SAFB SAFB2 SAMM50 SAP18 SAP30BP SARM1 SARNP SART1 SART3 SCAF1 SCAF8 SCYL1 SCYL2 SEC13 SEC16A SEC23IP SECISBP2 SEH1L SENP3 SERBP1 SETD2 SF1 SF3A1 SF3A2 SF3A3 SF3B1 SF3B2 SF3B3 SF3B4 SF3B5 SF3B6 SFPQ SFSWAP SGO2 SGTA SHCBP1 SHMT1 SIPA1 SKIC8 SLC4A1AP SLTM SLU7 SMAP2 SMARCA4 SMARCC2 SMNDC1 SMU1 SNAP23 SNIP1 SNRNP200 SNRNP40 SNRNP70 SNRPA SNRPA1 SNRPB SNRPB2 SNRPC SNRPD1 SNRPD2 SNRPD3 SNRPE SNRPF SNRPG SNU13 SNW1 SON SPAG5 SPECC1L SPOUT1 SPTBN1 SRGAP2 SRP19 SRP68 SRP72 SRPK2 SRRM1 SRRM2 SRRT SRSF1 SRSF10 SRSF12 SRSF2 SRSF3 SRSF4 SRSF5 SRSF6 SRSF7 SRSF8 SRSF9 SS18 SSBP1 SSBP3 STAU2 STK4 STOML2 SUB1 SUPT16H SUPT6H SURF6 SYF2 SYMPK SYNCRIP TAF15 TAF6L TCEA1 TDRD3 TERF2 TFAM TFG TFIP11 TGIF2LX THOC1 THOC2 THOC3 THOC5 THOC6 THOC7 THRAP3 TIAL1 TIMM10 TIMM10B TIMM13 TIMM29 TIMM8A TIMM8B TIMM9 TJAP1 TJP1 TJP2 TLE1 TLE3 TLE4 TLK2 TMEM109 TMEM192 TMOD3 TMPO TOM1 TOM1L2 TOP1 TP53 TP53BP1 TP73 TPM1 TPM3 TPM4 TRA2A TRA2B TRIM21 TRIM27 TRIM28 TRIM65 TSLIG3A TSPO TSR1 TSSC4 TXNL4A U2AF2 U2SURP UACA UBA5 UBA52 UBAP2L UBE2I UBL5 UBR5 UBTF UCKL1 UPF1 UPF3B UPRT USO1 USP10 USP39 USP5 UTP14A UTP18 UTP3 UTP4 VARS1 VASP VCP VIM VIRMA VPS28 VTA1 WASF2 WBP11 WDCP WDHD1 WDR12 WDR18 WDR33 WDR43 WDR55 WDR59 WDR77 WDR83 WRN WTAP XAB2 XRCC1 XRCC5 XRCC6 XRN2 YBX1 YES1 YLPM1 YME1L1 YTHDC1 YTHDF1 YTHDF2 YTHDF3 YWHAE YWHAQ ZBED3 ZBTB11 ZBTB21 ZC3H11A ZC3H13 ZC3H14 ZC3H18 ZC3H4 ZC3HAV1 ZC3HAV1L ZCCHC3 ZCCHC8 ZFC3H1 ZFP62 ZFR ZKSCAN1 ZKSCAN4 ZMAT2 ZMAT5 ZMYM3 ZMYND8 ZNF107 ZNF207 ZNF24 ZNF281 ZNF318 ZNF326 ZNF512 ZNF574 ZNF638 ZNF768 ZNF771 ZNHIT2 ZNRD2 ZRANB2

Column: media-10.xlsx-eCLIP_edges_K562_20221222_RBP_I-Protein_A
Caption: ENCODE eCLIP data (Van Nostrand, Pratt, et al. 2020; Van Nostrand et al. 2016) (**Supplemental Table 4**)
Genes (68): AQR BUD13 CPSF6 CSTF2T DDX21 DDX24 DDX3X DDX6 DGCR8 DHX30 DROSHA EFTUD2 EIF3G EIF4G2 EWSR1 EXOSC5 FAM120A FMR1 FUS FXR1 FXR2 GNL3 GPKOW HNRNPA1 HNRNPC HNRNPK HNRNPL HNRNPU HNRNPUL1 IGF2BP1 IGF2BP2 ILF3 KHDRBS1 KHSRP LARP7 LIN28B MATR3 NCBP2 NOLC1 NONO NPM1 NSUN2 PABPC4 PRPF8 PTBP1 PUM1 PUM2 RBFOX2 RBM15 RBM22 RPS11 RPS3 SAFB SAFB2 SERBP1 SF3B1 SF3B4 SRSF1 SRSF7 TAF15 TIA1 TRA2A U2AF2 UPF1 WDR43 XRCC6 ZC3H11A ZRANB2

Column: media-10.xlsx-eCLIP_edges_K562_20221222_RBP_I-Protein_B
Caption: ENCODE eCLIP data (Van Nostrand, Pratt, et al. 2020; Van Nostrand et al. 2016) (**Supplemental Table 4**)
Genes (68): AQR BUD13 CPSF6 CSTF2T DDX21 DDX24 DDX3X DDX6 DGCR8 DHX30 DROSHA EFTUD2 EIF3G EIF4G2 EWSR1 EXOSC5 FAM120A FMR1 FUS FXR1 FXR2 GNL3 GPKOW HNRNPA1 HNRNPC HNRNPK HNRNPL HNRNPM HNRNPU HNRNPUL1 IGF2BP1 IGF2BP2 ILF3 KHDRBS1 KHSRP LARP7 LIN28B MATR3 NCBP2 NOLC1 NONO NPM1 NSUN2 PABPC4 PRPF8 PTBP1 PUM1 PUM2 RBFOX2 RBM15 RBM22 RPS11 RPS3 SAFB SAFB2 SERBP1 SF3B1 SF3B4 SRSF1 SRSF7 TAF15 TIA1 TRA2A U2AF2 UPF1 WDR43 ZC3H11A ZRANB2

Column: media-10.xlsx-eCLIP_edges_HepG2_20221222_RBP-Protein_A
Caption: ENCODE eCLIP data (Van Nostrand, Pratt, et al. 2020; Van Nostrand et al. 2016) (**Supplemental Table 4**)
Genes (61): AQR BCLAF1 BUD13 CDC40 CSTF2 CSTF2T DDX3X DDX6 DGCR8 DHX30 DKC1 DROSHA EFTUD2 EXOSC5 FAM120A FUS FXR2 G3BP1 HNRNPA1 HNRNPC HNRNPK HNRNPL HNRNPU HNRNPUL1 IGF2BP1 IGF2BP3 ILF3 KHSRP LARP7 LIN28B MATR3 NCBP2 NKRF NOLC1 PABPN1 PCBP2 PPIG PRPF8 PTBP1 RBFOX2 RBM15 RBM22 RPS3 SAFB SF3A3 SF3B4 SFPQ SRSF1 SRSF7 SRSF9 STAU2 TAF15 TIA1 TIAL1 TRA2A U2AF2 UPF1 WDR43 XPO5 XRCC6 ZC3H11A

Column: media-10.xlsx-eCLIP_edges_HepG2_20221222_RBP-Protein_B
Caption: ENCODE eCLIP data (Van Nostrand, Pratt, et al. 2020; Van Nostrand et al. 2016) (**Supplemental Table 4**)
Genes (61): AQR BCLAF1 BUD13 CDC40 CSTF2 CSTF2T DDX3X DDX6 DGCR8 DHX30 DKC1 DROSHA EFTUD2 EXOSC5 FAM120A FUS FXR2 G3BP1 HNRNPA1 HNRNPC HNRNPK HNRNPL HNRNPM HNRNPU HNRNPUL1 IGF2BP1 IGF2BP3 ILF3 KHSRP LARP7 LIN28B MATR3 NCBP2 NKRF NOLC1 PABPN1 PCBP2 PPIG PRPF8 PTBP1 RBFOX2 RBM15 RBM22 RPS3 SAFB SF3A3 SF3B4 SFPQ SRSF1 SRSF7 SRSF9 STAU2 TAF15 TIA1 TIAL1 TRA2A U2AF2 UPF1 WDR43 XPO5 ZC3H11A

Column: media-9.xlsx-Node_NetworkAnalyze-Node_network_analyze_output_from_cytoscape
Caption: translation proteins with the other stages more generally distributed throughout the network (Figure 2B, **Supplemental Table 3**)
Genes (1097): AAR2 AASS ABI2 ABRAXAS2 ACIN1 ACOT9 ACTC1 ACTL6A ADAR ADD1 ADD2 ADD3 AFDN AFF4 AFG3L2 AGAP3 AGK AGO2 AHNAK AIMP1 AIMP2 AKAP17A AKAP8 ALB ALDH18A1 ALYREF AMOT AMPD2 ANAPC1 ANAPC10 ANAPC13 ANAPC16 ANAPC4 ANAPC5 ANAPC7 ANXA6 AQR ARGLU1 ARHGAP19 ARHGEF2 ARID3A ASH2L ATAD3A ATAD3B ATP6V0A1 ATP6V0D1 ATP6V1A ATP6V1B2 ATP6V1C1 ATP6V1D ATP6V1E1 ATP6V1F ATP6V1G1 ATXN2 ATXN2L AURKAIP1 BABAM1 BAG2 BAIAP2 BANF1 BCAS2 BCKDHB BCKDK BCLAF1 BLM BOP1 BRD4 BRIX1 BRK1 BSG BUB3 BUD13 BUD31 BYSL C11orf98 C12orf43 C18orf21 C1D C1QBP C1orf35 C3 C8orf33 CAAP1 CALU CAP1 CAPRIN1 CAPZB CARNMT1 CARS2 CASC3 CBX3 CCAR1 CCAR2 CCDC12 CCDC137 CCDC47 CCDC59 CCDC9 CCNYL1 CCT5 CD2BP2 CD59 CDC16 CDC23 CDC26 CDC27 CDC40 CDC42BPA CDC5L CDC73 CDK2AP1 CDKAL1 CEBPZ CENPV CEP170 CEP170B CEP44 CFAP20 CGGBP1 CGN CHCHD3 CHD4 CHD8 CHERP CHMP2B CHMP5 CHTOP CLASRP CLINT1 CLP1 CLTA CLTB CLTC CNOT1 CNOT2 CNOT9 COIL CORO1C CORO7-PAM16 CPNE3 CPSF1 CPSF2 CPSF3 CPSF4 CPSF6 CPSF7 CRNKL1 CRTC2 CSTF1 CSTF2 CSTF2T CSTF3 CTNNBL1 CTR9 CTSA CTTN CUX1 CWC15 CWC22 CWC27 CYFIP1 DARS1 DBN1 DBT DCAF7 DCD DCP2 DCXR DDX1 DDX10 DDX17 DDX20 DDX21 DDX23 DDX24 DDX27 DDX28 DDX31 DDX39B DDX3X DDX41 DDX42 DDX5 DDX50 DDX54 DDX56 DDX6 DEK DGCR8 DHX15 DHX16 DHX30 DHX38 DHX9 DIAPH3 DKC1 DLAT DLD DLST DNAAF10 DNAJB1 DNAJC13 DNAJC9 DNM1 DOCK7 DPCD DPY30 DPYSL2 DPYSL4 DPYSL5 DR1 DROSHA DSG2 DSP DYNLL2 EBNA1BP2 EDC3 EDC4 EEF1A1 EEF1A2 EEF1B2 EEF1D EEF1E1 EEF1G EFTUD2 EIF2S1 EIF2S2 EIF2S3 EIF3A EIF3B EIF3C EIF3D EIF3E EIF3F EIF3G EIF3I EIF3J EIF3K EIF3L EIF3M EIF4A1 EIF4A3 EIF4E EIF4G1 EIF4G2 EIF6 ELAVL1 EMD EML4 ENAH ENO1 ENY2 EPRS1 ERH ERLIN2 ESF1 EWSR1 EXOC4 EXOSC1 EXOSC10 EXOSC2 EXOSC3 EXOSC4 EXOSC5 EXOSC6 EXOSC7 EXOSC8 EXOSC9 FAM120A FAM168A FARSA FARSB FAU FBL FBXO45 FCF1 FDPS FGF7 FIP1L1 FLNB FLOT1 FLOT2 FMR1 FNBP4 FTSJ3 FUNDC2 FUS FXR1 FXR2 FYTTD1 G3BP1 G3BP2 G6PD GAPVD1 GAR1 GART GEMIN4 GEMIN5 GEMIN8 GIT1 GLRX3 GNAI1 GNAI3 GNAS GNB1 GNB2 GNG12 GNL2 GNL3 GORAB GPATCH11 GPATCH4 GPATCH8 GPC4 GPHN GPKOW GPN1 GPN3 GSE1 GSN GTF2I GTPBP4 GZF1 H1-0 H1-10 H1-2 H1-4 H2AC21 H2AX H3C15 H4C1 HACL1 HDAC2 HECTD4 HELZ HEXIM1 HIC2 HNRNPA0 HNRNPA1 HNRNPA2B1 HNRNPA3 HNRNPAB HNRNPC HNRNPD HNRNPH1 HNRNPH2 HNRNPH3 HNRNPK HNRNPL HNRNPM HNRNPR HNRNPU HNRNPUL1 HP1BP3 HPRT1 HSP90AA1 HSP90AB1 IARS1 ICAM5 IGF2BP1 IGF2BP2 IGF2BP3 IK ILF2 ILF3 IMMT IMP3 IMP4 INO80 INTS13 IRF2BP1 IRS4 ISYNA1 IVNS1ABP KARS1 KCTD10 KCTD3 KDM1A KGD4 KHDRBS1 KHDRBS3 KHSRP KIF11 KIF21A KIF23 KIF2A KIF2C KIF7 KIFC1 KLHL12 KMT2D KNSTRN KPNA3 KRI1 KRR1 KRT13 KRT18 LAMTOR1 LARP1 LARP4 LARP4B LARP7 LARS1 LAS1L LBR LDB1 LDHA LEMD2 LENG8 LEO1 LIG3 LIMA1 LIN28B LLPH LMNA LMNB1 LMNB2 LMO4 LONP1 LRCH2 LRCH3 LSM1 LSM12 LSM2 LSM3 LSM4 LSM5 LSM6 LSM7 LSR LTV1 LUC7L LUC7L2 LUC7L3 LUZP1 LYAR LZTS2 MAD1L1 MAD2L1 MAP1B MAP2K2 MAP7 MARCKSL1 MATR3 MCCC1 MCCC2 MCM2 MCM3 MCM4 MCM5 MCM6 MCM7 MCRIP1 MDC1 MEPCE METTL3 MFAP1 MIB1 MICU1 MID1IP1 MIOS MITD1 MKI67 MMP16 MORC3 MOV10 MPHOSPH10 MPHOSPH6 MPRIP MRPL12 MRPL17 MRPL19 MRPL2 MRPL24 MRPL28 MRPL3 MRPL33 MRPL35 MRPL41 MRPL44 MRPL45 MRPL47 MRPL49 MRPL57 MRPS10 MRPS14 MRPS15 MRPS16 MRPS18A MRPS18B MRPS2 MRPS21 MRPS22 MRPS23 MRPS25 MRPS26 MRPS27 MRPS28 MRPS31 MRPS33 MRPS34 MRPS35 MRPS5 MRPS6 MRPS7 MRPS9 MSI2 MTA1 MTA2 MTREX MYCBP2 MYH10 MYH14 MYH9 MYL12B MYL6 MYO1B MYO1C MYO1D MYO6 NACC1 NAP1L1 NAT10 NCBP1 NCBP2 NCBP3 NCKAP1 NCOA5 NDUFB10 NDUFB5 NDUFS5 NEFL NEFM NEK10 NEURL4 NFYC NGDN NHP2 NKAP NKRF NME1-NME2 NMNAT1 NOC3L NOL10 NOL6 NOL9 NOLC1 NOM1 NONO NOP10 NOP16 NOP2 NOP53 NOP56 NOP58 NPAT NPM1 NSA2 NSUN2 NT5DC1 NUBPL NUCLEOLIN NUDCD3 NUDT21 NUFIP2 NUMB NUP107 NUP133 NUP153 NUP35 NUP42 NUP50 NUP98 NVL OAT OBI1 OGA OGDH OGDHL OGFR OTUD4 P3H1 P4HA1 PABPC1 PABPC4 PABPN1 PAF1 PAIP2 PAK1IP1 PAK2 PAN2 PARD3 PARN PARP1 PAWR PAXBP1 PCBP2 PCCA PCCB PCF11 PCM1 PCNT PDCD11 PDE4C PDHA1 PDHB PDHX PDK3 PDLIM3 PELP1 PES1 PFDN6 PGAM5 PGK1 PHB1 PHB2 PHF5A PHF6 PHRF1 PIH1D1 PIK3C2A PLEC PLRG1 PNMA2 PNN POLDIP3 POLR1C POLR1D POLR2A POLR2B POLR2C POLR2D POLR2E POLR2F POLR2G POLR2H POLR2I POLR2J POLR2K POLR2L POLR2M POLR3A POLR3B POLR3C POLR3E POLR3F POM121C POP1 PPARD PPAT PPFIA1 PPHLN1 PPIE PPIG PPIH PPIL1 PPM1G PPP1CA PPP1CB PPP1CC PPP1R12A PQBP1 PRC1 PRDX4 PRKACA PRKAR1A PRKAR2A PRMT1 PRMT5 PRP4K PRPF19 PRPF3 PRPF31 PRPF38A PRPF38B PRPF4 PRPF40A PRPF6 PRPF8 PRPS1 PRPSAP2 PRRC2A PRRC2B PRRC2C PRSS1 PSMA7 PSMC3 PSMD2 PSMD4 PSME3 PSMF1 PSPC1 PTBP1 PTCD3 PTMS PUM1 PUM2 PWP1 PYCR1 PYCR2 QKI RABL6 RACGAP1 RAD51 RAE1 RAI14 RALA RALY RANBP2 RANGAP1 RARS1 RAVER1 RBBP4 RBBP5 RBBP6 RBBP7 RBFOX2 RBM10 RBM12B RBM14 RBM15 RBM15B RBM17 RBM22 RBM25 RBM28 RBM34 RBM39 RBM42 RBM6 RBM7 RBM8A RBMX RBMX2 RBMXL1 RCL1 RCOR1 RECQL RECQL5 REXO4 RIF1 RIOK2 RIOX2 RNF220 RNPC3 RNPS1 RP2 RPA1 RPAP2 RPAP3 RPF2 RPL10 RPL10A RPL11 RPL12 RPL13 RPL13A RPL14 RPL15 RPL18 RPL18A RPL19 RPL21 RPL22 RPL23 RPL23A RPL24 RPL26 RPL26L1 RPL27 RPL27A RPL28 RPL29 RPL3 RPL30 RPL31 RPL32 RPL34 RPL35 RPL35A RPL36 RPL36AL RPL37 RPL37A RPL4 RPL5 RPL6 RPL7 RPL7A RPL7L1 RPL8 RPL9 RPLP0 RPLP1 RPLP2 RPRD1A RPRD1B RPRD2 RPS10 RPS11 RPS12 RPS13 RPS14 RPS15 RPS15A RPS16 RPS17 RPS18 RPS19 RPS2 RPS20 RPS21 RPS23 RPS24 RPS25 RPS26 RPS27 RPS27A RPS27L RPS28 RPS29 RPS3 RPS3A RPS4X RPS5 RPS6 RPS7 RPS8 RPS9 RRBP1 RRP1 RRP12 RRP15 RRP1B RRP7A RRP8 RRP9 RRS1 RSL1D1 RSRC1 RTCB RTRAF RUVBL1 RUVBL2 SAFB SAFB2 SAMM50 SAP18 SAP30BP SARM1 SART1 SART3 SCAF1 SCAF8 SCYL1 SCYL2 SEC13 SEC16A SEC23IP SECISBP2 SEH1L SENP3 SERBP1 SETD2 SF1 SF3A1 SF3A2 SF3A3 SF3B1 SF3B2 SF3B3 SF3B4 SF3B5 SF3B6 SFPQ SFSWAP SGO2 SGTA SHCBP1 SHMT1 SIPA1 SKIC8 SLC4A1AP SLTM SLU7 SMAP2 SMARCA4 SMARCC2 SMNDC1 SMU1 SNAP23 SNIP1 SNRNP200 SNRNP40 SNRNP70 SNRPA SNRPA1 SNRPB SNRPB2 SNRPC SNRPD1 SNRPD2 SNRPD3 SNRPE SNRPF SNRPG SNU13 SNW1 SON SPAG5 SPECC1L SPOUT1 SPTBN1 SRGAP2 SRP19 SRP68 SRP72 SRPK2 SRRM1 SRRM2 SRRT SRSF1 SRSF10 SRSF12 SRSF2 SRSF3 SRSF4 SRSF5 SRSF6 SRSF7 SRSF8 SRSF9 SS18 SSBP1 SSBP3 STAU2 STK4 STOML2 SUB1 SUPT16H SUPT6H SURF6 SYF2 SYMPK SYNCRIP TAF15 TAF6L TCEA1 TDRD3 TERF2 TFAM TFG TFIP11 TGIF2LX THOC1 THOC2 THOC3 THOC5 THOC6 THOC7 THRAP3 TIA1 TIAL1 TIMM10 TIMM10B TIMM13 TIMM29 TIMM8A TIMM8B TIMM9 TJAP1 TJP1 TJP2 TLE1 TLE3 TLE4 TLK2 TMEM109 TMEM192 TMOD3 TMPO TOM1 TOM1L2 TOP1 TP53 TP53BP1 TP73 TPM1 TPM3 TPM4 TRA2A TRA2B TRIM21 TRIM27 TRIM28 TRIM65 TSLIG3A TSPO TSR1 TSSC4 TXNL4A U2AF2 U2SURP UACA UBA5 UBA52 UBAP2L UBE2I UBL5 UBR5 UBTF UCKL1 UPF1 UPF2 UPF3B UPRT USO1 USP10 USP39 USP5 UTP14A UTP18 UTP3 UTP4 VARS1 VASP VCP VIM VIRMA VPS28 VTA1 WASF2 WBP11 WDCP WDHD1 WDR12 WDR18 WDR33 WDR43 WDR55 WDR59 WDR77 WDR83 WRN WTAP XAB2 XPO5 XRCC1 XRCC5 XRCC6 XRN1 XRN2 YBX1 YES1 YLPM1 YME1L1 YTHDC1 YTHDF1 YTHDF2 YTHDF3 YWHAE YWHAQ ZBED3 ZBTB11 ZBTB21 ZC3H11A ZC3H13 ZC3H14 ZC3H18 ZC3H4 ZC3HAV1 ZC3HAV1L ZCCHC3 ZCCHC8 ZFC3H1 ZFP62 ZFR ZKSCAN1 ZKSCAN4 ZMAT2 ZMAT5 ZMYM3 ZMYND8 ZNF107 ZNF207 ZNF24 ZNF281 ZNF318 ZNF326 ZNF512 ZNF574 ZNF638 ZNF768 ZNF771 ZNHIT2 ZNRD2 ZRANB2
